Paper: PMC6405770
Gene lists read by software from the paper's tables and supplementary files (Rummagene). Names were converted to human gene symbols, whatever the organism studied; row order is not kept.

Column: 41598_2019_Article_39082.nxml--Gene
Genes (5): ERCC6 RAD51 RAD52 TRAF3IP2 XPC
